Source: Rummagene, which extracts columns of genes from supplementary tables. Genes are given as human symbols even where the study used another organism, and not in the table's order.

Genes (13): ACP1, ANXA2, DHX9, ESR1, HSPA4, HSPA5, HSPA8, HSPA9, LYZ, S100A9, SYPL1, TRIM21, YBX1
Column: 41419_2021_3442_MOESM1_ESM.docx-3-Name
Caption: we found that NUPR1-depleted MCF-7TamR cells exhibited decreased NUPR1 staining, supporting antibody specificity (Fig. **S1**)  Supplementary information

Paper: PMC7862277
